Paper: PMC11350452
Gene lists read by software from the paper's tables and supplementary files (Rummagene). Names were converted to human gene symbols, whatever the organism studied; row order is not kept.

Column: main.nxml-Table_2-Analyte
Genes (11): IL17A, IL2, IL6, IL9, CXCL10, IL7, CCL2, IL5, IL10, CALCA, IL4
